Paper: PMC3047595
Gene lists read by software from the paper's tables and supplementary files (Rummagene). Names were converted to human gene symbols, whatever the organism studied; row order is not kept.

Column: v1.xml-TABLE_4-Gene_and_Symbol
Genes (22): MPP1, ADAM9, PPBP, IL1B, DEFA4, CST7, CDC42EP3, PPP2R5A, MTRR, CEACAM6, ITGA2B, PBXIP1, BPI, SMARCD3, CD44, TBX19, MS4A3, ACTR3, TCN1, ANXA3, ARPC5, MAPK14
